Paper: PMC7521993
Gene lists read by software from the paper's tables and supplementary files (Rummagene). Names were converted to human gene symbols, whatever the organism studied; row order is not kept.

Column: 41436_2020_869_MOESM2_ESM.xlsx-Carrier_totals-Table_S5_Distributions_of_frequencies_for_variants_observed_in_the_low_vs_medium_high_genetic_ancestry_groups
Caption: The 96 diseases and corresponding genes included for analysis are listed in SI Table **1**  Supplementary tableS5
Genes (16): SMPD1, G6PC1, HEXA, PCDH15, CLRN1, BLM, SCN2A, GBA1, FANCC, ELP1, TMEM216, HBB, MCOLN1, ABCC8, ASPA, BCKDHB
